Gene lists read by software from the paper's tables and supplementary files (Rummagene). Names were converted to human gene symbols, whatever the organism studied; row order is not kept.

Genes (2196): HSPE1, PCLO, TRPC4AP, ALDH9A1, LYPD5, RAB19, KHSRP, LILRB2, IRF9, RPP21, PNPO, SEC23A, PCNX4, INO80D, GALNT7, SERPINA12, C8B, KRTAP22-1, E2F1, UTP14C, GADD45B, NUP210L, NOP53, BLOC1S1, DHRS13, EBAG9, RAB33B, COX5A, RAPGEF1, BAHCC1, BRWD1, CHURC1, DCBLD2, ACOX1, MGMT, RPS6, SHMT2, TMEM74, NKIRAS2, NDUFA9, RTCA, C1R, MED4, EIF4G1, TGFBR1, F2, VPS51, MALT1, TSC22D3, TRMT2B, ERCC1, RNF103, KRT82, GC, KMT2A, DYRK1A, DTX4, TPD52L2, GTF2A2, POP1, TNF, NTRK1, SUZ12, DIXDC1, ASS1, RPL11, HSPA14, H2BC12, ANO4, ANG, MLEC, GH1, CNRIP1, H2AC15, CDH2, MUL1, PHACTR4, MPLKIP, SS18L2, SCAMP1, ARR3, PRDM12, HMGN2, COL18A1, DYNC2LI1, SSX5, CTDSPL2, PDE10A, ECH1, CKLF, INPP5D, ZNF200, UGT2B4, MACROH2A1, BANF1, ADK, CSN1S1, MED20, CDH26, ILF2, OXR1, NEK11, ABCA6, PPP2CB, FAM162A, HELZ2, PPA1, TXNDC16, MIEF2, SERPINA10, EBPL, IDE, RPS27L, PRMT2IP, PSEN1, ITIH5, OARD1, TIGIT, PCDHGA8, IGDCC4, HAPLN4, PLD2, APOL3, NFATC3, PGAM1, EIF5A, GRHL1, MAD1L1, MPZL3, SCN5A, ANKIB1, TMEM214, TCEA2, CDK14, ALDH7A1, EIF2D, PPP1CC, LIMK2, SDS, GPN3, RNF32, ATP11B, PYGO2, PROSER2, CRYZL1, NDUFA3, KRTAP4-2, MAP4, DLG3, RASD1, SOHLH2, H2BC15, XRCC6, CFHR4, KLHL7, MYL5, RAB9A, MLLT1, CXCR5, RND1, PIGO, TMEM82, TMEM258, GFM1, OSTM1, ALG14, SMAD4, ZNF32, CTRC, EBNA1BP2, GSPT1, HNRNPR, SHROOM3, CYP4F2, FGL1, CLDN3, REEP4, DHCR7, FAM216A, SLC8A1, PGLYRP2, TMOD3, SERINC3, BTBD3, RUNX2, SARNP, DIABLO, CHMP4C, AGAP3, LSM1, RPS9, QDPR, ZNF709, SQLE, GAR1, NDFIP1, PTPRO, SLC38A12, ATP1A4, PCK1, MLLT10, RHOT1, SNRPF, TMEM45A, CIAO3, IVD, NDUFA11, ADARB1, ZFAND1, MARCO, DCAF13, LAD1, SS18, IFT38, NSF, PCCB, FLG2, BNIPL, MRPL21, XBP1, BCHE, CCSAP, RELN, RRP36, CCNE1, IL17A, TM4SF4, GLUD2, RABIF, ACCSL, PLA2G12B, RNF126, WDR62, ETNPPL, GPR158, SLC25A15, ATP8A2, ALDH3A2, GNA11, LMO3, URGCP, PAK6, FBXO17, UGGT2, TENM3, EFTUD2, ART4, MTDH, RBM25, GJC1, GOLPH3, LAMTOR2, EIF3A, TMEM205, ZSCAN31, TXNDC17, TNS3, SETD1A, NUDT6, GABRE, F12, PON3, APOL5, TMEM126B, ERBB2, ZNF181, UPK1B, NARS1, CDH1, MANEA, SHANK2, HLA-DRB5, LYPD8, KHK, SERPINH1, RPS16, TRAPPC12, ABCB7, GAS6, NCAPD3, RCAN2, ERP29, KRT26, FARSB, SHOX, PXMP2, PSMA1, NDST1, RTEL1, TNPO1, XAB2, ATF6, TMED7, HNRNPUL1, EMC6, TRAPPC5, PTDSS1, TUT4, MRPS33, HUS1, SNX11, SCYL3, CIT, FAM194C, MRPL20, ANAPC11, UBE2S, DHX16, IRAK2, PIGU, EXT1, OST4, CIPC, BMP1, UTP3, COQ10B, AKR1C4, ATIC, HERC1, VPS29, CYP8B1, TCEAL8, CAMLG, WFS1, SDR9C7, CDKN1A, NAP1L3, BRPF3, SMIM15, PHF6, TESMIN, BRI3BP, AMT, DNAJC15, TMEM217, CCDC121, SEPTIN7, RABL3, PRPF40A, U2AF2, PHOX2B, LAMP2, NR2F6, ETNK2, DPP9, MGAT4C, TMEM150A, PSMA3, EP400, AHRR, FIBP, LSM12, RPS17, SLC35H1, CYP2D7, EDN3, CPSF4, SERPINF2, ARFGAP3, SFMBT2, UROD, SRP54, ERMARD, EEF1A1, THOC3, PRDM11, FCN2, B4GALNT3, FASTK, DHX36, GTF2E2, CLPTM1, TOMM5, CCL23, DAP3, C1S, ADCY1, AXL, AKAP8, SCML1, C1QC, CWC27, CPSF3, NHSL2, NOLC1, RPL26, PRKAR1B, PAH, FCGR1A, GINM1, SMARCB1, NFIC, DPF2, C10orf53, GOLT1A, PPP2R1A, IGFBP3, ACOX2, DEFB126, AP1M1, UNC13C, CD302, KRT20, HNRNPC, PLOD3, PRDX5, PTGIR, LGALS16, BDNF, CCDC142, SPPL2A, FGFR4, OCEL1, PURA, KCNC4, CAPN12, BCL2L15, ELAVL3, RBP1, SCARB2, CDH20, FKBP7, KRIT1, GMPR2, GRB14, PLD1, ULK1, ZNF395, PPP2R5E, GPHN, GTF2H2, ADAMTS2, METTL21C, INSIG2, ADAM33, NFYA, SEC16A, ERAL1, BTD, ZNF624, FCGR2C, OXNAD1, TLE1, HPGDS, BTF3, ACO1, FMO3, NFKBIE, NXPE1, PCYOX1, PDPK1, PDCD7, QSOX1, SFT2D1, CLPSL2, KLHL9, AMBN, OLIG1, CFH, SLC25A13, SRSF3, MRPL51, PAX6, USP16, TAS2R50, CH25H, ALKBH2, RNF138, CACNA1E, NHERF2, COPB2, FAHD1, AMFR, SIVA1, ZBTB42, LYSMD4, FOXR2, AFF1, CYP4F12, CYFIP1, DUSP10, TFPI, TRAPPC4, TCF19, LRRFIP2, IER3IP1, GALNT10, SPCS3, KRT14, TRIB1, SGK1, PIGP, DLK1, USO1, ZNF676, LRRC17, ABCF2-H2BK1, MCTS1, SFMBT1, COQ5, OR51B2, GK5, CRELD1, WAPL, ACSM5, PPM1A, TXNRD3, RHOA, FMO5, MAPK6, ZNF626, CETN2, TM9SF3, ZNF653, BDH2, ADAMTS6, YY1, GLS2, KRTAP1-5, SERPIND1, SPMAP1, HDAC1, MYD88, RPS3A, RIGI, MRPL33, PPM1K, ZNG1B, NIN, ENY2, MRPS11, VN1R2, MRPS17, GSTA2, YIPF4, FMC1, MORN1, RORA, CLTA, ACVR1B, U2SURP, CILP2, HDHD3, UFC1, ETNK1, PPP1R14B, LEAP2, RGP1, HPS4, CSNK1D, ORM1, ALDH1L2, NDUFB11, CRY1, MEPE, TEX14, SAT1, ASCL1, MRPL11, DNAJB11, NUCKS1, RNF216, SELENOV, MRPL55, DPAGT1, GAB2, GCKR, UTP20, CATSPER2, TMTC3, KASH5, PCDHB15, ERGIC3, C2orf69, REXO2, BCAP29, PCDHA3, CHMP3, ZNF229, DUSP5, GADD45A, UBE2F, CHD1L, PLAC8L1, RNF38, NPAS3, MTCP1, TTR, INF2, CHD4, SDF4, PZP, TAFA5, VAX2, ROS1, GLB1, SMAD6, DEFB114, PERP, DUSP1, GAA, RBBP7, CDH13, TMA7, EXOSC10, ZNF226, COMMD10, MTHFD2L, KLRC1, PRPF18, RALY, LILRA4, ATP5MF, RETREG2, HSD17B8, TRIM24, TMEM167A, CRAT, MAGEB1, IL1RN, PP2D1, GLO1, CTSD, GYPE, SORD, FIS1, METRN, DEK, TRADD, CISD1, TAS2R1, UBA5, USP49, F13B, GOLGA7, RHOB, LINGO2, ST13, SH3RF3, MLXIP, SIDT2, SEC23B, RARS1, M6PR, FMNL2, THNSL1, ACTR3B, C1orf116, RBP2, KCNQ4, METAP2, RIOK3, GGNBP2, INPP1, ANKMY2, DCAF5, IL20RA, BIN2, GPSM1, MIF, GPRC5D, HIRA, GABPB2, TRMT10C, UNC5A, CCP110, PEX16, KCNE3, GRIP2, SKIC3, DHX15, OR5A2, NDUFB3, XRCC2, NT5C2, ADH4, C11orf58, RUSF1, LAMA1, VCAM1, DFFB, IGFBP1, IFI27L2, GORASP2, ANO7, TPST2, PRAC1, RXRA, TIA1, SIMC1, ZFYVE9, DKK4, DCN, USP3, HAO2, CHD1, A2M, TFR2, SENP2, CYP27A1, CEP19, MYO1H, AFP, ANGPTL6, MTF2, ZNF691, TPRG1L, KCNJ16, PTPRS, RPL8, BRMS1, DECR1, NDRG2, ECD, FLG, TENT4A, TRPC3, CYP3A7, INTS3, DGLUCY, H2AC16, B4GALT4, ZNF217, ZZZ3, RASGRP2, BMERB1, GOSR1, TMBIM4, ANO9, MS4A5, GATAD2A, CYB5A, DBT, KLHL22, HAO1, SLC30A9, TOX4, GSTO1, SENP5, PARP2, SMARCA4, CMBL, PNMA2, GNL2, TRMT5, SPR, ESYT1, N4BP3, CNOT7, ZHX1, LRRC23, TAS2R5, TCP11L2, MMUT, RAB32, TOMM40, ERBB3, ALG8, CAP2, PICALM, DDX31, UGT2B10, TNRC6A, RAB11A, PHF8, HADH, HNRNPM, PSMG4, PHF19, HTR3A, DNAJC5B, ZSWIM6, JTB, TMEM131, PCBP2, RPSA2, RXYLT1, NCAPG2, TAF1C, UBA52, TIMM8A, LGMN, RNF149, ZBTB45, IL6R, SRP14, HCFC1, GJD3, CHST15, FAM217B, PMM2, RAD51AP2, SAFB2, C1QBP, SYNE2, LRP11, CHL1, PSMC2, RPL7L1, COMMD6, COL13A1, GCN1, BCL7A, TCF15, DACT1, CPNE7, BOLA3, NT5E, KCNH1, ALG13, ZNF674, UGT1A3, SLC66A2, OPN1SW, CFAP97D1, AP3B1, TRAF6, PCNX2, SCGB2A2, CHN2, RWDD2A, AP2S1, COPA, THAP12, SLC25A40, CAPG, FGF21, SSBP2, MAPKAPK5, MKLN1, SLC25A25, KIAA1958, XDH, HAMP, CSTF3, GMEB2, TMEM231, OR5K4, SLC27A3, AMY2A, SLC35A4, RBM4B, HNRNPAB, IL11, MKKS, MRM3, RBCK1, MTMR11, RNF6, ACADM, DPY19L3, SMARCA1, NSMCE2, SULT1A1, BRWD3, RUFY4, AMDHD2, UHMK1, SUGP2, KANSL1, RAB2B, CNPY2, TCEAL4, A1CF, TEPSIN, PAM16, GOLGA2, TOGARAM2, HOXA3, ZNF260, ASPSCR1, CYP2R1, DSTN, ZFYVE21, FSCB, INPP5B, MSMO1, PLPP5, HAS3, LRRC61, TP53BP2, CENPW, ZCCHC2, VPS28, DERL2, PCDH10, IRF3, SNX16, OR4S2, SPTBN4, PLXNA4, C22orf23, SPRR2F, ZNF275, PRAF2, NPNT, MAN1B1, WNT7B, ZNF786, CDK13, CXCL6, EPCIP, ALDH4A1, ATG4C, ARHGAP21, DNAH12, CHRFAM7A, MRPL39, PARK7, COX7B, NPAS1, PPM1H, CCNC, PAQR6, ZKSCAN3, PFDN5, FXR1, POLR2I, BIRC5, PRKAA1, RAPH1, TCAIM, ATP5PD, PAX2, C19orf53, NUCLEOLIN, TTI2, REPS2, CMC1, ALS2CL, TCL1B, RAB5IF, SEC24A, AGFG2, FBRSL1, ABCG2, PSMC5, IRS1, SUMF2, ATG3, ANPEP, NME1-NME2, CD274, PHB2, PROX1, ZNF75A, SLC4A1AP, C6, MTCL2, SF3A2, PIP5K1A, PDE9A, GSTA1, SELENOF, DVL1, SIRT4, SNRNP27, SEPHS1, RRBP1, PTGR1, NCBP1, YARS2, UGT2B17, DARS1, ARGLU1, CRP, TEK, KCNIP3, ATP5MG, SMURF1, SPANXN5, FKBP2, SPATA6L, STMN1, TMEM123, TMEM219, CRHR2, PIK3R4, VCPKMT, PTP4A3, LPA, AP1B1, IFNA17, ANTXR2, IPO8, YJU2, BORCS7, NOVA1, ZNF689, ACTR1B, TMEM176B, SEPTIN4, PDIA5, OR5T2, MRPL14, TM2D1, SNRPE, ALB, ZNF428, ZHX2, FAN1, SRP19, SLC35G1, COP1, TOX3, PKDREJ, TUFM, VAMP2, DCBLD1, GLUD1, POMT2, VPS52, ROMO1, PTGES3, PGRMC1, P2RY2, CCNH, REX1BD, TMEM14C, TLR2, ARMCX3, PIGY, ZNF318, MR1, LYRM1, LEP, FBXL13, PRR23A, MAP2K6, CPT1C, ACOT6, RFNG, CRELD2, GABARAPL1, MRPL18, ITIH1, ACAT1, SPAG17, FOXN2, CREB3L2, SERPINA6, STRADB, C16orf86, IFT56, PPM1G, TOMM22, CNIH4, ARHGEF39, ALDH1L1, ZNF430, ACTL6A, OR1A2, SDHAF1, UCK2, EIF5B, MYCBP, UBOX5, CEBPB, SPECC1L, C21orf91, RPL10A, KCNMB2, MED17, F2R, DRC10, ZNF738, DENND2B, LMO4, EXT2, SELENOP, CYP39A1, ATAD5, CPD, EML1, CDKL3, CYB5B, AKAP1, TMT1A, DIO1, EI24, REL, VRK2, HSP90B1, UQCRQ, REPIN1, TOMM20, MST1, SLC27A5, OGFOD2, TRA2B, ZYX, FZD5, OR5L1, CDO1, ADARB2, PTK2, PPP1R14C, MMADHC, RPRML, ATRN, MGST1, B4GALNT4, MASP1, HTRA3, MSH3, ANGPTL4, NUP155, DDX56, QRSL1, RPS8, UQCC2, RPS11, DAD1, LYSET, ENTPD8, NR1H3, UFM1, UBTF, STK33, OR5K2, RPS25, STOM, CCDC172, RTN4, CLEC2B, ABCE1, ZNF625, SEMA5A, SOD1, OXSR1, TLDC2, DPYS, STYXL1, EIF4H, GSTA5, FAM133B, CSNK1G2, PCDHAC1, DGUOK, COA7, MMP25, TDP1, PRC1, NKPD1, UBE2R2, APH1B, IGF1, NLRP14, OR7G3, ADAMTS12, ADH6, PRPSAP1, ETFB, TMEM244, CSF3, ARHGEF28, AKAP19, SAPCD1, PIGA, PLEKHM3, ATOSA, CD209, CBY2, ALG2, SUMO1, KIAA2013, LYSMD3, POLR3K, HMBOX1, PRELID3A, EIF3E, SHD, DNAJC25, TP53INP1, SDC2, FHIP2A, SCO2, F11R, PRMT5, EIF4A1, EIF3B, WDR83OS, ATP6V0E2, SORBS1, STEEP1, CLNS1A, LYVE1, FJX1, POLR3C, SEMA3D, TRAPPC1, DMGDH, MAGT1, DDIAS, PPP2R3C, PPT1, GUCA2B, ACP1, TBL1XR1, KLHL11, ACVR1C, CCBE1, SIGIRR, TMEM234, PSME1, TSFM, ICE2, SEM1, ALKBH5, HSPA8, THOC7, NCK2, TMEM17, HILPDA, NYAP2, GLI2, MESP2, TNFRSF10C, PWWP2B, CLDND1, SLC26A4, GRIK1, STRC, NR2F2, MAT2B, MS4A13, HP, RBFOX2, ALAD, UROS, CHPT1, SNAPC2, ZAN, DIMT1, DCAF6, MOGAT1, STK24, CSNK1G3, COPS8, TSEN15, FNDC3A, NECTIN3, TMEM132D, BCL6, SLC9D1, KCTD18, C1orf159, MSANTD1, DACT3, CCDC191, MALSU1, PHPT1, STARD5, SEC11C, UGT1A1, KIF13B, CHORDC1, VPS25, BANP, MCTP1, MATCAP1, CEP250, HMGN1, PPHLN1, CHMP2A, DHRS4L2, SSBP1, CTBS, FGA, PPIB, SOX17, SLC25A20, CRYZ, SIRPA, CTNS, PLIN3, CITED2, CAMK1D, NAA35, RNF130, RASAL2, SPCS2, DNASE2B, LGR6, SUMO2, FOXN3, CATSPER1, GRPEL1, MASP2, SOX30, MTM1, TM9SF1, SEPTIN10, LMOD3, SRRM2, ZNF22, KLHL13, IP6K1, METTL25B, RNF14, SERPINB3, LARP4B, ARFGAP2, DIP2C, DDX46, MEX3D, TRPV6, RRM1, ACOT4, CD48, AASS, DNAJA1, FTSJ1, GPRIN3, CACHD1, KLK6, VTI1B, PSMG2, ANO1, NUB1, MLXIPL, ADGRV1, TAT, CYB5R3, CXCL3, PAN2, FTL, TXNDC5, MIGA1, KRCC1, GJB7, UNC5D, VPS4B, UGT2A1, MSH6, STX1B, GABARAPL2, AFG1L, NSA2, TMF1, PSMB3, CYP24A1, NR2C1, SYPL1, MBTPS1, NSD2, ADCK2, GATB, GPR31, C1GALT1C1, COX7C, TRAK2, AOX1, NHP2, NOXA1, NUCB2, LSM7, FOXA2, RGS1, LEMD2, PGBD4, RPL27A, ADGRL2, GIPC2, SNRPB2, RTF2, CASP4, GGA1, A1BG, TDRD7, SLC2A2, GABRB2, SF3B2, ZNF768, OR10G8, ZNF799, UBE4B, LYPLA1, DPY30, NDUFB7, OR6X1, FSHB, PTMA, GIMAP6, TAS2R7, RBM12B, ZC3H6, CKS1B, PSMD4, APOOL, SMIM11, DNAJB7, CREG1, RBBP5, PTOV1, MRPL41, FUCA1, MARCKS, SPHK2, VMA21, PRPF4, SARM1, MRPL10, KDM2A, NKAIN4, FBXO21, TCEA1, UBE2E1, AOC1, TRAF5, TXNDC9, APOC3, TUSC3, RPS27, HGFAC, OR10G4, GFAP, CFHR1, PPFIA3, ZNF521, ALDH8A1, IBA57, SF3A3, AP3S1, USP21, CAMK2N2, AHSG, MEIG1, STX5, TMEM208, TREH, PSD, TMEM255B, TLCD3B, GRN, OR52A5, C3, GARIN5A, SLC60A2, IFT81, QPRT, COLGALT1, ENPP1, SON, RBM23, ACADSB, TXN, TBL1Y, SPINK1, AKAP12, RB1CC1, ZNF718, ABHD12, MFAP4, IGSF21, SCAF11, N4BP2L1, SLC39A6, KIF26A, FAIM2, MSANTD4, CFAP74, ZPR1, FOXA1, ALDOB, AGBL2, RPL27, SLC32A1, CUEDC2, ECHDC2, ZNF326, PMPCB, TECTB, MRPL35, C15orf62, TMED10, PPP6C, PYGB, VAV2, PEF1, STYX, AZGP1, NDUFAF1, PDE6C, CENPP, ACSM3, SERTAD2, SEC61G, BLOC1S3, ASPHD1, RHBDF2, SYT7, TWSG1, OCRL, TBX1, APRT, HSD11B1, SCAMP3, APOM, TCIM, LPL, UNC45A, GNB1, SEC13, CES1, ZNF483, TOB1, FCGRT, RNPC3, BCL2L14, SLC22A1, SFXN4, RNF4, SPATC1, PATL1, CERKL, PGAP6, ZSCAN2, MDC1, SLC35G6, CIART, TRIM41, GTF2B, TMEM200C, WNT10A, WNK3, TTLL13, LSM3, APOC1, TMEM176A, SLCO2B1, BAAT, CENPV, ATP6V0E1, PPIL1, THNSL2, MT1M, PDE4B, MRPL2, ECSCR, C19orf12, ADD2, WAC, SPATA22, CTPS2, PLEKHG5, SULT2A1, GSTM5, PUS1, EXO5, TANK, GDAP2, DOK6, SERF2, UBE2D3, PRDX4, TDP2, GGH, SLC39A14, ITGB5, SHC3, HACD3, ATXN7L3B, UBQLN4, TIMM23, NAB1, GABRG2, BCAN, ECI2, TCF12, HNRNPK, CNIH1, RNF125, FNDC7, MGAT2, DNAJC10, CDK5RAP3, YIF1B, GPRC5C, ZNF595, RANBP10, IFNLR1, UBN1, MRPS21, PRAMEF11, LIPH, PARP8, LHFPL1, CLDN14, ZFP62, TSKU, SCRIB, UGT1A6, GABRA1, IFIT3, ZNF585A, NAXE, ELP5, RPL3, TNFSF12, ZNF823, NR5A2, RUNX1T1, SBK1, GTF2H5, DYNC1I2, EEF1B2, XRCC5, LAMC2, MINDY1, IKZF4, SLC35F5, SULT1C4, MATN4, PSMC1, OOEP, ZMYM5, ACRV1, HECTD1, ZNF480, ACKR4, SERPINA1, ZMIZ1, PCSK7, GNRH2, VIRMA, COX6B1, HHEX, SPICE1, OR4X2, PLOD1, TUG1, ABCC6, C8G, C5, TAFA4, DELE1, CNOT4, KAT8, ITGB1, SEC14L1, UBE2H, CSN2, ZNF302, VPS16, UCN, PLIN2, RIC8B, RREB1, MYRIP, SARS2, GRK4, SOAT1, ITPRIPL2, TAGLN, CPT1A, OR7A5, IFT20, CTSH, SHISAL2A, ECHDC3, NDUFA2, ZNF638, WDR4, MYH13, RNF217, CCDC71, PUF60, MCM8, PROS1, TMEM64, IFNA16, SYNE3, CHMP5, HYAL1, NCOA1, ATOH7, OS9, TBL2, KLHL2, ATP5PO, KLHL5, CTNNA1, SP140L, ROBO1, NR1H4, MT1A, TRMU, AHNAK, OIT3, TTC27, PSMA5, OR10H3, NSUN7, FDCSP, NAA20, C1QA, PACRG, PCDHA2, APOH, SPRYD3, ST8SIA4, TFG, HARBI1, METTL23, DAPP1, CYP2E1, RPS12, CBLN4, UBL5, FBF1, CDH11, COPRS, TFRC, TENT4B, ACSS2, PLAC1, CDK2AP1, ERC1, RARRES2, APPBP2, IMPDH2, GPX2, CERS2, DHCR24, PEX11B, DHX32, NTN5, FOXJ3, BCKDHB, G3BP1, UPF1, HIBCH, LAMTOR1, FOXA3, CISD2, PCOLCE, TXNDC12, ASB17, ADH1A, HPN, CNKSR3, ADD1, HPF1, HACD2, AK7, CEACAM1, SLC13A5, UBXN1, PSMB4, IQCK, HOXD12, EGLN1, CPNE1, OR9G1, MGP, ACTMAP, LRATD2, CSRNP3, DSEL, TXLNA, DMRT2, FBLN5, CDC37, AHNAK2, TYW1B, FAM186B, STAU1, PCDH11Y, EPHA10, POLR2J, APTX, FOXQ1, TUBGCP3, SLC35A2, NLRP8, ATXN7L3, MIMS1, RGN, SLC9C2, HSD17B6, JMJD1C, NEU2, MRPS10, PPP2CA, RBM5, ZNF559, EPM2A, C6orf47, ATXN1L, PARPBP, DEPTOR, IK, NRDC, TXNDC2, PON2, CELF4, SIRT1, NOS2, RPL22, CDK18, CPEB3, FAM47B, UPF2, SPAG1, PHF7, RPS13, ZDHHC5, COX8A, SLC35G3, CBLN3, PRKAG2, LCOR, DCAF7, SLC17A8, OSBP, MAT1A, MAIP1, PLPP3, SRSF4, TRPT1, AP2A1, RCC2, TMED1, ITIH2, DNAJC28, DRP2, ZPBP, FBXO4, DRG1, BLOC1S5, RNF34, PON1, PSMB2, ID2, HRG, PIGC, ABCB10, COLEC11, RBL2, MAP3K2, ZC3H12B, TSPAN4, KIAA1191, GRK5, ARL4D, NCAM1, ALG3, SPMAP2, MSRB1, HTR2C, MTMR4, GLMP, CPA5, WDR97, KIAA0319L, VDAC1, MED14, HYOU1, NAV2, ORC5, DAP, CCL3L1, FAHD2A, AGA, APBB1, CHTF8, ISCU, MYC, TPST1, NUDT5, DDX52, SGSM2, OSCP1, PHF20L1, CAMKK1, HS1BP3, MRPS35, CTSL, ACSL5, ITM2B, FBXO8, ADAMTS14, HIBADH, GALR1, CYP4F3, ZNF74, RNF17, SPDYC, VWDE, SHCBP1, ACYP1, ZNF567, CRLS1, PTPRU, OR5F1, PRG4, TDO2, ODAD2, MDGA2, SAR1B, BRD2, CCNL2, EIF1AX, GOLGB1, CTDSP1, ACVR2A, FAXC, AZIN1, GAMT, MACO1, ACAD11, CDC50B, KCNQ1, MEI1, HOXA4, NRG1, CALCRL, TIGD2, CIMAP3, CRK, DRAXIN, KLKB1, CXCL12, ESPNL, LCAT, GEN1, DDX1, TEX30, PLG, CCDC28A, ANP32B, BANK1, CCT7, TMEM263, KLRC2, WASHC1, PCBD1, PTGES2, TNFRSF1A, GAGE6, SELENOS, MT1G, PGLS, WSB1, STRAP, ZFYVE16, SCP2, TTC6, KCNJ4, C8orf74, NCSTN, TAF4, PIAS4, PDGFD, COMMD3, KCNAB1, DTD1, PLPBP, G6PC1, SF3B6, PHF21A, ARL4A, ZRANB3, RNASE4, SCGB1D2, USP48, FAM114A1, SLC10A7, C8orf76, FLNB, CST3, RCCD1, MRPL52, TRIM2, ATMIN, POLR3GL, C2CD5, ESCO2, LCN8, PKLR, PDIA6, MRPL22, VKORC1L1, ITSN1, TRIM39, TMEM41B, LARGE1, DNAH14, WLS, SKA3, SCFD1, OTC, TBX4, HDAC3, BMP5, POLR1E, RAB17, D2HGDH, SPTLC1, SEH1L, ESM1, DECR2, PUM1, BCL2L12, GBP4, APEH, DKK3, VARS1, CYP2C8, TTC39C, TRPM3, IQCF1, GANAB, WASL, TXNDC8, ASGR2, TEP1, HIKESHI, ZNF787, GJB2, NOP10, PSMA4, BBOX1, DAZ2, KCTD6, TRIM4, SDF2, HNRNPH3, ST6GAL1, TRIM27, C3orf70, VWCE, TMEM175, LRRC28, ZNF573, SRP72, UBXN6, CFI, SHFL, ARSB, CDRT4, PRKDC, HOXA9, HSD17B10, EFR3B, SHMT1, THEM5, SNCB, RO60, ERLEC1, CXCL10, NUMA1, ANGPTL3, EIF6, NFE2L1, PIK3R1, RAB26, TEX13C, ACOD1, PRKCZ, LIPC, BRDT, MCFD2, RCBTB2, HDHD5, UMODL1, ARCN1, ATP5PF, EPOP, MBNL3, PIGS, RCC1, SRSF9, IPO11, BRPF1, SLCO1A2, TSPYL1, KCNS3, SPDYE8, SLC44A1, ARL6IP1, ABL2, APOA2, PPP1R11, SLC38A3, TFDP1, BRIX1, KCNN2, JMY, ELMO2, HNRNPA2B1, REV1, BCAP31, EPAS1, ZBTB7B, DNAH10, IRF6, SPINK2, AHCTF1, RPL36, SLC35A5, AKT1, C1QL3, SUCLG1, TTC32, TMBIM1, NIPSNAP3B, TRIM11, DDX18, RNF150, ATP5MC1, PRKAR1A, PTGER3, GARRE1, HNRNPD, POLR3D, OPRPN, SERPINA9, OR1G1, SLIT1, TTC5, PINX1, C8A, ADAP2, DBNL, DNAJB8, NPC1L1, CEP104, POTEJ, DCAF12, CHST9, SLC38A10, PLSCR4, SELE, TPR, TTPAL, HARS1, RPS15, SECISBP2L, ZXDA, CDC123, ELP3, KREMEN2, IHH, RAMP3, CD300A, HAX1, ATP6V0A1, OR8U9, KRTAP24-1, SERPINA4, SLC22A17, MRPL16, PPP2R2B, SURF4, MGST2, OR5D18, GNAT2, CDC16, NOC4L, PQBP1, G3BP2, AVEN, USP25, YWHAQ, KLHL4, VIL1, PTS, ZNF658, MAN2A1, STX19, TMEM260, CPS1, CYP4Z1, BCLAF1, KCNT2, SELENOI, TMBIM6, DMRTA2, FN1, PRXL2A, NUDCD2, MRPS15, MSMB, NOL9, RIDA, TARBP2, FGGY, GGCT, NFIA, RCN2, PHYH, MRPS22, ZC3H4, SLC38A2
Column: NIHMS1988356-supplement-1.xlsx-ST1_Liver_DEG-Unnamed_1

Genes (356): PRR23A, FOXQ1, PCDHA3, CCNB1IP1, TCIM, GCH1, TLR10, SLC46A3, HSPB9, LGI4, ATPAF2, PTPN14, AASDH, SHISA3, SLC25A15, PCSK1, FCGR2B, RAB19, NUP210L, RTL8A, NR2F6, ACSL5, KCNAB1, SQLE, SIGLECL1, ETNPPL, PKLR, RND1, BHLHE40, MYO1E, ETS2, TAT, GAS6, TCAIM, IHH, STS, KCNIP3, PPP4R4, ZCCHC8, PTS, ACOD1, STARD5, MTMR11, DNASE2B, SORBS2, PLIN2, ZNF799, ZDHHC23, MYC, MOGAT2, CPTP, DEFB109B, RABL3, MT2A, TEX11, RNF217, MECOM, ADAMTS9, TRAF6, TOGARAM2, ABCA10, GYPE, TTC39C, ZSCAN5A, SLX9, MAG, GPHN, PRDM6, ZNF709, JUNB, NXPE2, ANO9, GABRB1, SKP2, GAK, RPL26L1, EXOSC5, PCYOX1, KCNJ1, IL1RN, PCDH10, MSMP, INA, HSD11B1, TEX14, ERI1, IL19, DUOX1, FAHD2A, CDK17, SYBU, RAB20, PPM1K, LAMB3, PALM2AKAP2, CORIN, SLCO1B3, FKBP7, ALG2, CST4, SLC22A16, SEC24B, ALG3, REPIN1, FAM194C, RGS16, STX1B, EPHB3, SHC3, MAP2, FAM174C, SPATA6L, DUSP1, NLGN4X, SPATA31H1, VPS13A, CERS6, AGRP, DAZ2, ARMCX5, OTUD7B, HTN3, GDF15, KCNK4, ALAS2, SLC12A7, SLC7A2, HPCAL1, ASCL1, ERBB3, CEBPB, SGCD, KLRC4, SCUBE3, IGSF1, AMPD3, OR1G1, NECTIN1, AP5B1, SAR1B, ZFAND5, ZNF253, ARMH1, SUFU, ESCO1, NR5A2, RHOB, RTP3, TFEC, MDGA2, LEO1, AKAP7, COX18, MSANTD1, RAB24, SRPRA, TMEM150A, PDE5A, UBE2C, HMGN1, ITPR2, SPATA32, AATF, NNMT, ZFP36, TMEM176B, GOT1, ELL2, SLC11A2, FASTK, CENPW, ZNF665, PAQR3, GABARAPL1, UPP1, LCN2, C4BPB, CENPP, STK31, PKD1L2, MAN2A1, CAND1, ERCC5, SAMD3, CLN3, NSDHL, TMEM244, CDO1, NPC1L1, CUL4B, ST8SIA6, SMG7, TEAD4, NUP62, GADD45B, SS18L1, TXNDC8, NOCT, COX7A2, AASS, ANKS1B, TMEM120B, ZNF281, CSTPP1, ICE2, MDFI, MYO1H, MLXIP, METTL15, MOCOS, DHCR7, SPMIP8, CRHBP, HHIP, CNGB1, CA8, CD59, POU3F4, SYCE1, PRDM1, SLC35G6, SLC6A1, OR7D4, CYP2C9, TM2D2, DRP2, ARHGAP36, OR6B1, MSMO1, HMGCS1, NFS1, HTR7, ADCY1, FETUB, CD38, SNX21, HPSE2, DNAJC5B, TCF15, MGAT2, PCDH7, IRF2BP2, NINJ1, NUP50, HAMP, FGF14, SLC41A2, CARS1, NOXO1, ABCB11, SMCP, MDM2, DNAJC25-GNG10, DISC1, SCMH1, RMC1, HIVEP1, LAMA1, COL18A1, DUSP29, RCL1, WDR33, PITPNA, AJAP1, CNTFR, MIS18A, QSOX1, CLEC2B, RIBC2, RAB9A, PAH, LRRC17, LRRC8E, HAS2, MED11, NFKBIB, ATP5MG, RASD1, RRH, FBXO9, JMY, BAHCC1, KYAT3, RAP1GAP2, FMO4, GADD45A, MTCH2, P2RX3, SLC19A3, TOP1MT, ID2, GSTT4, TPRX1, LIPC, KRTAP20-3, RABIF, CLIC2, ISM1, DNAJC25, CDH7, PGM2, MARCO, ETV5, PROZ, BTNL2, PTGS2, RAB26, DUSP5, IKZF2, COL21A1, PCSK6, PGAP6, ZNF704, SPATA31E1, MT1G, RAD9B, FOXK1, PRSS58, IFT140, SDS, PHF19, VPS25, CCDC144A, KBTBD13, THRA, TANGO6, GOSR2, RNF6, CHN2, SLCO1C1, ATP6V0D2, ANGPTL4, NAMPT, STX5, PRKACB, F2, OR5L2, GPR15LG, PLEKHB1, RBM39, LGALS4, SMCHD1, CORO1B, AASDHPPT, ERN2, TMX3, MICALL2, ZNF268, TCP11L2, IDNK, FST, CAMK1D, SLC25A25, ZNF319, AGR2, MSANTD3
Column: NIHMS1988356-supplement-1.xlsx-ST1_Liver_DEG-Unnamed_11

Paper: PMC11686573 (part 1 of 5)
